Paper: PMC5432250
Source: Rummagene, which extracts columns of genes from supplementary tables. Genes are given as human symbols even where the study used another organism, and not in the table's order.

Column: oncotarget-08-26200-s002.xlsx-Differentially_expressed_genes-Unnamed_3
Caption: RNA sequencing (RNAseq) on glucose-restricted cells (OVCAR3 Gluc-2 and Gluc-3) and control OVCAR3 cells (**Supplementary Table 1**)
Genes (332): MUC20, TNFRSF10D, MYLIP, PIP5KL1, C1orf210, EPS8L1, FGF12, CLBA1, CDC50B, PDLIM1, UBAP1, ESPN, RAB20, TNNT1, MAP7D2, NOTCH3, HOXA2, ASL, KRT18, UPK3BL1, UBL7, MUC7, TESMIN, GRB7, DOCK8, KANK1, EDC3, CHRM3, B3GNT3, TGFA, PRMT2IP, AUTS2, H1-2, VAV1, TOX, LAD1, LAMA3, LRP2, TSHR, LRBA, ARMC7, TMTC1, DNAL4, VWA1, IL18, STC2, FRAT2, RNF180, AMOT, IFT74, CDH18, TMC6, CACNA2D3, CDH6, ZNF467, PPP1R14A, OCLN, CRB3, CCL28, BTC, CPM, TCF4, MEOX1, H2BC21, GPR87, CD47, PPL, ESRP2, KRT4, CD82, RPS17, ZFP36, MBP, CLDN7, CD70, GRHL1, CHAC1, PPM1H, NOG, PEX6, DLX3, CDCP1, TMCC3, HMGCS1, RPP25L, NFIB, STEAP1, BSPRY, EPHX1, GLDC, CACNG4, SPINT2, RAB11FIP4, TM4SF1, SCD5, SNCG, TMC4, FAAH2, SOSTDC1, NUPR1, PHACTR2, DBNDD2, LRRN2, TACC2, EVPL, RBM47, GBP5, GGCT, PARP9, CD74, S100A1, SYT7, TMPRSS15, PBX1, GUCY1B1, ADAM10, ELF3, TMEM125, MYCL, PPCS, PXDC1, HOOK2, ABCA3, B3GALNT1, TFAP2C, RHOV, ARHGEF19, PCDH7, FGFBP1, CRABP2, MGST1, BTBD6, TMEM100, EHF, MPI, ADGRG1, ZBTB7B, DENND4C, LLGL2, HMGA1, TRAPPC6B, LRATD2, SH3YL1, PKP3, P2RY2, SLC37A1, ST6GALNAC5, H2AC19, CLDN3, BMF, CLDN4, TSTD1, DSC2, MINDY2, EFEMP1, MYO5B, HOMER2, KCNK6, SLPI, TMPRSS4, TRIP6, KCTD1, CTSZ, MAL, PLEKHG6, SERPINA1, FAM174B, AP1M2, LMO2, METTL23, HES1, RAB6B, CELSR1, CDR2L, PTN, AIFM2, OXTR, MALL, GRAMD2A, IRF6, H4C14, SLC44A2, RIPK4, KLK6, ATF4, VEGFB, CDC42BPG, PWWP2B, GALNT3, TLE2, MPZL2, TMCC2, LEMD1, CGN, NPAS3, ANKRD34B, TPK1, HOXA4, TC2N, LGALS9, RALA, H4C15, PHYHIPL, CLDN6, LMO3, CCDC3, VTCN1, CRYAB, ATP8B1, MISP, ATP2C2, NHERF1, LNX1, SPINT1, PRSS2, HSBP1L1, SEMA4B, CXCL16, EPCAM, CBLC, SCNN1A, NTHL1, TRPM2, EVA1A, GPNMB, IGSF9, LARGE2, C19orf33, ERBB3, TFCP2, H1-0, MGAT3, SERINC2, MAPK13, NEK9, KLK7, MICAL2, ABLIM1, STK17B, INHBB, IGF1, PTGR2, CTBP2, S100A6, EPGN, TRAF3IP2, CCZ1B, HECTD1, GNE, PIGV, SLC44A1, KRT19, LRTOMT, STON1, MFSD11, SLFN13, TACSTD2, KDF1, CAPG, SH2D3A, DNAAF3, DRC10, RAC3, FST, STARD10, KCTD18, MAP1LC3A, ZDHHC6, PLEKHS1, EGR1, MTUS1, BICDL2, TNFAIP2, SLC34A2, TLCD1, IREB2, CAPS, USP53, SLCO3A1, THSD4, CDS1, ESRP1, C11orf52, ERP27, EYA2, C6orf132, CCDC6, ADAP1, ARHGDIB, OXLD1, NQO1, ST14, LGALS3, SDC1, ZFYVE19, NPR1, KRT8, DYNC2I2, ARK2N, INTS3, PRSS8, ST6GALNAC2, ARHGEF16, PRR15, EPS8L2, H2BC12L, LTBR, CIB2, ARRDC1, THNSL2, PROM1, RASL10B, PRRG4, TRIM16, CILP, CDH1, RAB25, CDH3, NFKBIL1, CLIC5, C3, MAP7, SCEL, ST6GALNAC1, CYB561, JUP, CDKN1C, RBP1, MYH14, TJP3, CP, PTPN6

Column: oncotarget-08-26200-s002.xlsx-Gluc2-gene_short_name
Caption: RNA sequencing (RNAseq) on glucose-restricted cells (OVCAR3 Gluc-2 and Gluc-3) and control OVCAR3 cells (**Supplementary Table 1**)
Genes (732): LYPD1, AUTS2, ATF4, ANGPTL1, SNCG, HMGA1, GAGE2E, CDKN1A, IGSF9, SLC34A2, SEMA4B, ITM2B, EPDR1, EGLN1, MBP, SNTA1, C3, RNF150, VWA1, PKP3, CDH3, TMEM100, CDH18, BIN1, CCL2, MISP, TMC6, B4GALNT1, CD74, CCDC6, SLFN13, BTBD6, GATA2, LOXL4, GAGE12C, NRCAM, TMCC2, G6PD, SLCO1A2, LFNG, HOXC9, ICA1, HECTD1, TSTD1, SPINT2, IL4R, ZNF423, NECTIN1, SPX, ESRP1, KRT7, ARCN1, VIM, CTBP2, OXTR, PTGS1, CYSLTR1, ZNF331, STARD10, PNMA2, FXYD6, MT-ND5, KRT18, MCAM, TMC4, ZNF467, LMO2, METTL23, KRT8, TNFAIP3, ABCC5, RELN, CTSZ, S100A1, TCIM, RRAS, ELP5, TUBB2B, PLEKHS1, C19orf33, CRB3, DEDD2, FADS3, NOMO3, PLCB4, IFI27, NUCB1, UBE4A, TIMP1, B3GNT3, TNFRSF10D, PROM1, GRHL1, GBP5, PLEKHG6, IKBIP, MYH14, MUC20, BMP4, CYB561, KLK6, SDC1, LRP12, RIPK4, KDF1, RPAP1, SLPI, RECK, NLGN2, IL7R, VSTM1, TM4SF1, SYNGR1, TNF, MAP1B, DZIP1L, ECH1, JAM2, H2AC19, CRYAB, TGFB1I1, IL18, CDKN1C, DGLUCY, TSPAN9, EEF1A2, MAP1LC3A, PIPOX, MGAT3, EDN1, EVPL, TNFRSF9, PXDC1, RGP1, TMSB15A, SLCO3A1, ABCA3, PGAP2, CBLC, TSPAN18, DCAF4, SCD5, MAGED4, CD40, PRSS8, SPINT1, EFCAB13, CDCP1, CITED2, PIP4K2A, PLPP3, B3GALNT1, RAPGEF3, RBM47, UNC5B, STEAP1, IRF8, CHST15, DNAL4, TUBB2A, PMVK, RAB25, LIMS1, FEZ1, EPS8L2, RHOB, ANKRD34B, DPYSL5, CD47, TRPM2, GAGE12F, TCEAL2, SIK2, CCN2, FBLN5, SPARC, ADAMTS1, ZBTB7B, GUCY1A2, GPR87, ARK2N, MTUS1, BMP1, ETS1, MAGED4B, INO80B, HDHD3, LAMB3, RUNX3, TMEM178A, RFLNB, MUC7, DPF1, CCDC186, IFT74, HOXC5, AP1M2, OSGEP, DENND5B, RELB, KHDRBS3, TSPAN11, POLK, PYGL, ST6GALNAC1, ZC3H12C, DYNC2I2, NRG1, HGD, MAP3K5, LEMD1, EPS8L1, ARAP3, MALL, RGS3, AIFM2, DNAAF3, DUSP4, HES1, LRTOMT, PPCS, COLGALT1, ZNG1A, OCLN, SH3YL1, NQO1, USP53, ATP2C2, TJP3, PRSS2, ERCC2, PTPN6, MINDY2, LGALS3, LARGE2, CHRM3, CRABP2, TXNDC15, PRKACB, SPEG, UGGT2, CTHRC1, ROR1, KLHDC8A, CTDSPL, DCAF12L2, DLX3, EGR1, DRC10, PODXL, PYCARD, RAC3, LUZP1, FSCN1, MPI, TOX, TMPRSS4, GGCT, FLYWCH1, GAGE2D, STK17B, P2RY2, APLP1, CDH1, NEK9, S100A6, ALDH2, GPD1L, SPTBN1, COL26A1, APOBEC3C, MYL9, TRIM16, HMGCS1, EPHA3, PCTP, HAGHL, LOXL2, HMCN1, ATP8B1, SERPINA1, NPR1, CSF1, CHAC1, RAB11FIP4, ST6GALNAC2, ACAA2, RAI2, ST14, TACC2, STON1-GTF2A1L, NOG, KLK7, FRMD6, ARMH3, TXNDC5, TC2N, NNMT, NHERF1, KCNB2, INA, TNNT1, LLGL2, EPCAM, CLDN7, CALU, H1-0, PPARGC1A, S100A4, RSPH1, LGALS9, FOXC1, ARHGAP27, LAMP3, LRP2, CGN, ARHGDIB, DSC2, CLDN3, GRB7, PRRG4, ELMO3, SLC44A1, H4C14, TMEM125, GAGE12I, CAV2, C6orf132, GJA1, BICDL2, TFAP2C, ZFP36, CYTL1, EDC3, ST6GALNAC5, OXR1, H4C15, DUSP5, SH2B3, SLC44A2, PCDHGB7, LIMS3, C1orf210, PI15, GRK4, LAMC1, ADAM10, BSPRY, BGN, RBM20, FRMD4A, CLBA1, PWWP2B, TRAF5, SGK1, MYCL, TASP1, NFE2L3, FAAH2, TRUB1, PRPS1, SERINC2, FOCAD, CLDN6, ACTA2, OAF, BAMBI, ZYX, GORAB, P3H1, PTX3, LMO3, SH2D3A, SLC37A1, LTBR, RAB20, MAP7D2, SHOX2, PPP1R14A, TPST2, DBNDD2, ARHGEF39, ST3GAL5, CLDN1, NKTR, TLL2, TPK1, ZNF780B, TSPAN5, SERTAD3, BEX5, TRAPPC6B, MAP7, TGFBR1, LAD1, AFG2B, LY6E, BCAM, ADGRG1, CADM4, SEMA3F, SCN1B, MGST1, TFCP2, NOTCH3, TGM2, HOXA2, PCDHGC3, PHACTR2, EFEMP1, COL4A2, STXBP6, MMP16, IGF2BP1, MPZL2, LAMA3, CP, FBXL7, RNF180, TNFAIP2, FHOD3, ULBP2, PPP4R4, RASL10B, PDLIM1, TNFRSF10B, SLCO4A1, RIMKLB, SEC23A, CRAT, PMP22, VAV1, MFAP5, H1-2, SLC2A6, DLGAP3, ANTXR2, KCTD1, SORBS1, DOCK8, CKAP4, SELENOW, CLIP3, VEGFB, IREB2, GPC4, CLGN, EPGN, OXLD1, AKT3, PPM1H, PI3, CLIC5, EHF, RHOV, GAGE12H, TRIP6, RANBP6, TTL, HSBP1L1, PHYHIPL, NFKBIE, EFHC1, KCNK6, STMN3, CD44, NTHL1, NUPR1, PATJ, EYA2, SLC12A4, RWDD2A, ESPN, PALM2AKAP2, MEOX1, PRR15, KRT6A, COLEC12, HEG1, CALCB, HOMER2, CDC42BPG, FHL2, GYG2, NID1, DEPDC7, PTPRM, PARP9, TLE2, CCDC3, INTS3, CD99L2, FGFR4, IRF6, TMTC1, ODAD2, ASL, AMOT, LRP4, TESMIN, HLA-B, GLDC, NXPE3, AFAP1L2, GPRC5A, BACC1, PDE9A, FLG, EPHX1, SPOCK1, CDH6, LRBA, STON1, MYO5B, TIE1, MSR1, ARHGEF16, ICAM1, DDX56, STX2, IGF1, IL32, CILP, P3H2, TMPRSS15, RPS17, ID4, CYBRD1, GAGE2C, TMCO6, GAGE2B, PEX6, ERP27, RIOX1, EFNB1, PLEKHO1, FAM174B, KRT19, NPAS3, SAMD4A, SHKBP1, CACNG4, PPP1R2, ALCAM, CXCL16, THSD4, H2BC21, CLDN4, BTC, SYT7, SCNN1A, FGF12, GRAMD2A, PTN, PIGV, GAGE12D, CIB2, DPYSL2, TRIM24, C11orf52, HOOK2, SLC7A2, CD82, IGFBP4, SLC2A1, DENND4C, ADRM1, PREX1, TRAF3IP2, PNN, NFKBIL1, CLSTN2, GLIPR1, KANK1, INHBB, PKDCC, HOXA4, MYRF, AMPH, SAMTOR, TSPAN15, CELSR1, PLCG2, LPAR1, GAB2, ARHGAP28, GLI1, PBX1, VTCN1, CDR2L, TLN2, CPM, GNE, SYT11, MVK, ESRP2, ACAT2, RBP4, CHST3, CD70, CAPS, ARHGEF40, CYTH2, RFX3, PRXL2B, PIP5KL1, ARMH4, MICAL2, BMERB1, TSPAN2, LRATD2, WFS1, IGFBPL1, MSRB3, BCAR3, MYLIP, MFSD11, CDKN2C, JPH2, CACNA2D3, RBP1, NFIB, MAPK13, ABLIM1, TCF4, FHL1, ARRDC1, GUCY1B1, NAAA, COL4A1, RCAN2, IER2, S1PR1, CTSS, EPHB1, RALA, GAGE12G, MT-CO2, MAL, CFB, KCTD18, LRRN2, CD320, EVA1A, PCDH7, JUP, TLCD1, UBL7, UBAP1, LNX1, TMCC3, MAP2, MGAT4A, SNTB1, PPL, SLC27A3, GAGE2A, NOSIP, GDA, ZEB1, TRAM2, CAVIN1, CAPG, FTL, GSTM3, ARMC7, TGFA, CRTAP, SEMA3B, THNSL2, MMP2, ZDHHC6, SOSTDC1, FGFBP1, KRT4, LCP1, ARHGEF19, RPP25L, CDS1, ELF3, SACK1H, GSTA1, ANKRD1, BMF, H2BC12L, STARD13, TACSTD2, HMGN5, TSHR, SCEL, CDC50B, GFRA1, ARFIP2, TNC, CCL28, GAGE12E, RAB6B, GALNT3, COL6A1, STC2, APOBEC3B, UPK3BL1, SYDE1, ADAP1, LIFR, MT-CO1, HOXC13, LTBP4, NOMO1, MAMDC2, ITGA3, HHEX, MALT1, SULF2, CD34, MOB3B, APLP2, PRMT2IP, NELL2, ERBB3, SHISA9, ASAP1, FRAT2, ZFYVE19, ADAMTS5, SIGLEC11, FST, CCZ1B, PTGR2, ZNF746, GPNMB, TAGLN

Column: oncotarget-08-26200-s002.xlsx-Gluc3-gene_short_name
Caption: RNA sequencing (RNAseq) on glucose-restricted cells (OVCAR3 Gluc-2 and Gluc-3) and control OVCAR3 cells (**Supplementary Table 1**)
Genes (1052): GAGE13, MRPS21, COTL1, ALDH2, THEMIS2, GPC4, CLDN6, PDLIM1, PALM2AKAP2, LY6E, C2orf68, EXOSC3, HLA-B, ODAD2, PRSS1, HERC5, HDAC11, DMTN, PLAUR, P4HA2, LGR4, SLC34A2, TRIM36, SCNN1A, GAGE12C, CAPG, FBXO32, ARHGEF19, INHBB, MPDZ, CCDC6, VEGFB, PLLP, PCDH19, CLK3, PKP3, HOXC13, GAB2, IL4I1, H2AC20, JSRP1, ADAMTS1, FHOD3, FGD4, HSF4, RSF1, GAGE12J, TSHR, MEOX1, FHL2, CLDN4, GRHL2, ZYX, CDH6, TNFRSF9, UBL7, TMCC2, ISG15, NAAA, RCAN2, SYDE1, MAP1LC3A, MSRB3, FNBP1, NTHL1, SFXN3, SPTBN2, VCL, PHYHIPL, MFAP5, EPB41, PTPN14, C6orf132, PHLDB2, CANT1, LCN2, EGR1, SLC16A3, IGF1, GK5, ANKRD34B, TMEM205, KATNAL1, MT-ND6, NUMBL, TMEM125, FAIM, PFAS, SRPRB, SPECC1, GGH, OAF, BEAN1, LCAT, MACC1, PPP4R4, VWA1, SEMA3B, LNX1, MAGEH1, IL4R, PCOLCE2, KRT6A, SLPI, ZDHHC4, IGFBP3, DUSP4, ZNRF2, PROM1, TSTD1, ID2, KCTD18, TGFB1, EFHC1, GFRA1, NFIB, CDCA7L, WWOX, NFKBIL1, BNIP2, CP, DPYSL5, CYP4B1, MT-CO2, PRDX2, TP53I3, UBALD2, JUNB, SNCG, DENND4C, TLR6, MTMR12, DNAAF3, HES2, ZFYVE19, NRGN, PUM3, CLBA1, PRRG4, TGIF2, MSC, TGFA, SUSD4, DUSP16, PTPN6, GAGE12D, SHLD1, MMP2, MALT1, H1-2, TMC6, DOC2B, DHRS13, PXN, SLC35F5, ARHGAP28, COL26A1, RBP1, P2RY6, C1orf210, RIGI, TNC, RASGEF1A, RNF144A, CAPS, GAGE2E, NELL2, FGF12, LRRC4C, DAB1, PTN, TNF, SCRN1, FGFR4, SLC6A9, NRIP3, HCK, TRIP6, CD55, PSAP, CDH1, LFNG, PWWP2B, SGPP1, STON1-GTF2A1L, TLCD1, SSX1, PMP22, RPP25L, PTGR2, GNG2, HOOK2, CLDN16, CYSLTR1, RGL2, CCDC3, PVRIG, IKBIP, RNF213, TYW1, DRC10, GAGE2A, TRIB2, LPL, LPAR6, FAM174B, KRT19, LPCAT2, PLEKHG1, HYOU1, LMO3, STC2, SORCS1, JAM2, GRAMD2A, TMEM163, ATP6V1B1, PNMA2, AMIGO2, MARVELD3, NABP1, TMPRSS4, MYBL1, C17orf58, DACH1, TIMP2, HID1, PPP1R14A, IRF8, NQO1, HOMER2, FXYD6, HHEX, GSTM3, HMG20A, SYNGR1, CX3CL1, MX2, P3H1, SIGIRR, SLC22A17, DPM3, MIA2, NUCB1, SNURF, SLCO3A1, LMO4, PLCG1, PI3, KIT, PI15, LIMA1, CD99L2, ABHD8, SAMD4A, ZFP36, UNC5B, FOXB1, HOXB9, RHOD, HOXC10, EPHA3, MYO7A, SH3YL1, GRK4, CPEB4, ZSCAN31, EVPL, TLE2, CAV2, TTYH1, FRMD6, NHERF2, EEPD1, LGALS3BP, PIP5K1B, DYSF, S100A6, SLFN13, SPX, FOXO3B, NEK9, KDM6A, METTL23, EPB41L4B, VAV3, TSPAN11, COL6A1, SMO, SCARF2, SMARCD3, IRX3, PRPF19, TBC1D9, BMP1, H2AC19, DUSP6, EPS8L2, CMTM8, NUPR1, ARHGDIB, MINDY2, ZNF25, SPG11, DSG2, CCDC88C, LPA, PRR15, PTX3, OCLN, NUP42, GUCY1B1, NMI, ZBTB12, CDH2, OSTM1, PLEKHG6, PTPRM, PBX1, TRPS1, C11orf52, TGFB1I1, TMC4, KDF1, FRAT2, LPAR1, MME, PRKCE, ADGRG1, GGCT, B4GALNT3, CDKN1C, CAV1, DPYSL2, KCNJ5, POU2F1, SPOCK1, SLC24A1, SYK, DDX52, ASL, C21orf58, CACNG4, MAPK13, EPCAM, ATP8B1, GPNMB, TIE1, GAGE2D, CAMK1D, PPARGC1A, TTC39B, LRTOMT, ZIC1, UBAP1, HSBP1L1, CBLC, LAMC3, FAM171A2, OXLD1, CYBRD1, KRCC1, CARD19, TMPRSS15, FBLN5, SERPINA1, ABLIM1, ANKRD1, C15orf40, IMPA2, BTC, CRTAP, PCMTD1, KRT4, ITGA5, DYRK1B, ANXA6, RAB6A, CLSTN2, LLGL2, GAGE2C, H2BC21, BGN, JUP, MUC7, MYO6, STMN2, PACSIN3, RGS10, PSPH, SH2B3, HACD1, ZIC2, SLC44A1, EDC3, BORCS7, COMMD4, CDC50B, ROR1, CERS4, SLC44A2, PPM1H, AIF1L, OLFML2A, SDC1, TUBB2B, CEMIP2, CLDN1, SHTN1, METRN, OBSCN, GJA1, SH2D3A, UPK3BL1, DBNDD2, ERBB3, CLIP3, CCZ1B, IRF6, ANKS1A, G6PD, MYRF, TNFRSF10D, ZFP36L2, EPHB1, DYNC2I2, PALM, LAMA1, STX2, CAPN2, DNAL4, TP53INP1, TRAPPC6B, SATB1, ZBTB7B, BCAR3, GLIPR1, ST3GAL1, FOXK2, LCP1, EPGN, PCDH7, EEF1A2, PDPN, H2BC5, TLN2, COLEC12, CIB2, AFAP1L2, ARMCX2, CELSR1, JAKMIP2, TMEM87B, THRSP, CARS1, PTCH1, GBP4, ABCA3, SKAP2, COL4A6, SESN3, PTGS1, MAP7D2, CPM, COL6A2, KCNB2, CCN2, PLPP3, IGSF9, ZDHHC6, MYCBP2, HSPB1, SIAH3, HMGA1, C1orf56, CUEDC1, AIFM2, PDZRN3, SCN1B, SIK1, L1CAM, SDC2, SLC37A1, CD320, SFN, ALCAM, NFIA, SNUPN, P2RX5, NSMF, MGST1, LRRC8D, GPR160, CD40, PEG10, GPR87, POLA2, DNAJC4, SHISA9, TNNI3, PLCG2, FHL1, CLIC5, ARRDC1, PDLIM7, SNTA1, A4GALT, VPS13D, S100A16, ESRP1, SMYD5, CKAP4, ACTA2, KRT8, GAGE12E, ATF5, PLPP2, TRAM2, ACAA2, MAP3K8, NBEAL2, MUC20, STXBP1, RALA, SPTSSA, TMBIM1, IFI35, PLEKHH3, MYL9, THSD4, GALNT1, ALG8, PIP5KL1, TRAF3IP2, CHRM3, ADAM10, CDC42EP5, FOXC1, PRR5, ABCC10, TYK2, EVA1A, ARMH4, DKK1, TP53I11, LRRN2, ZNF467, BICDL2, LMO2, SGK1, ICAM1, EFEMP1, TIAM1, UBD, FAM131C, SOX9, LRBA, PXDC1, MALL, TESMIN, RAB40C, USP46, ABCA7, PROS1, ARMC7, MSR1, CPLANE2, SCEL, PLS1, CCNG2, MT-CYB, COL4A1, NUAK1, TRPM2, DLG5, NOTCH3, CAPN6, SERINC2, MT-ND1, CILK1, TNFAIP3, CD44, MFSD11, SLC36A1, LRATD2, PDGFRL, CD47, BCL2L2, RNASEH2C, FGFBP1, RAB3D, B3GALNT1, NUP188, SPINT1, CDH18, ARHGEF4, COLGALT1, HERPUD2, PIPOX, CRYAB, CPZ, BAG1, DBP, MBP, IL7R, PRR16, JPH2, CHRDL1, PIGV, KLK7, LRP12, ANTXR2, ITGA7, H2BC12L, ASB9, IREB2, PCDHGC3, TRIM16, NLGN2, TMEM178A, ATP2C2, B4GALNT4, TM4SF1, CC2D2A, NOMO2, MUC15, RWDD2A, TCF4, CCNQ, WDR73, MCAM, PRPS1, ITGB2, VLDLR, PHACTR2, NPAS3, NPR1, FSCN1, MICAL1, FST, CYB561, ST6GALNAC5, AGO4, ECI2, RELB, NNMT, GBP5, TTC14, NID1, TNNT1, RAPGEF3, PLCB4, FLNA, S1PR1, NOG, XBP1, ST6GALNAC1, CACNA2D3, NFE2L3, TMTC1, MT-ND4, P2RY2, MT1X, SLC39A11, COL4A2, OGFRL1, SMARCD2, CDC25B, GALNT3, ATF4, GMPR2, COX19, MT-CO1, TSSC4, APLP1, ADRM1, AKR7L, TNFSF10, HOXC9, C1S, ZNF248, GAS6, BSPRY, PPL, SORD, GAGE10, CD34, WHRN, TPM1, HEXIM1, LHX1, KATNB1, BACE2, MYH14, ADAMTS5, CDR2L, CXCL8, TBC1D5, SLC26A6, SEMA4B, CRB3, RAB25, FTL, EFCAB13, DUSP1, LRRC45, BAIAP2, CCL28, CHD2, TPK1, TLL2, MYO5B, JOSD2, PPCS, PRSS12, ZNF83, RTKN, AMOT, ENTPD7, IGFBP5, WFS1, PRR12, C19orf33, TMEM184A, LIMS3, MAP7, B3GNT3, ADAP1, RRAS, PRSS8, NR2F1, GAGE12G, BMERB1, NR2F2, RASSF4, CD74, TACC2, RBM47, TGM2, MFSD6, HEG1, FKBP7, H1-0, MTUS1, C12orf75, TMEM87A, CDC37L1, LAMC1, PREX1, ABTB2, MGLL, TEAD3, FBXO2, CACNG7, EFNB1, RNF180, ARHGEF40, CLDN7, STEAP1, NHERF1, S100A1, SH3RF3, CA12, ERP27, CHST3, BHLHE40, CPVL, DDB2, TOX, TFAP2C, MAP1B, C3, PLXDC2, DLX3, H4C14, MAPRE2, MTCL1, LTBP1, RCAN3, RELN, RECK, EPS8L1, MGAT3, S100A2, CLU, TAGLN, SPARC, GPX4, PCDHGB7, CTSZ, EHF, MT-ND5, ALPL, GLDC, DZIP1, CDCP1, MICAL2, HDAC8, SMCO2, AP1M2, SERPINB7, CYTL1, NR2F6, HOXA4, GNE, TMEM135, AASS, RTL8C, SLC2A9, SPTLC3, LAMP5, IL18, DKK3, DNAJB2, ACACB, CTHRC1, AQR, RHOV, IGFBPL1, CDH3, MINDY1, NFKBIZ, LTBR, TMEM255A, RASL10B, LTBP4, DNASE2, IFT74, MAL, USP53, WNT7B, CAVIN1, PRSS2, STARD10, PALD1, GNB4, TACSTD2, PAX6, HOXC5, USP8, PLPP6, POFUT2, NECTIN2, RAC3, TCIM, INTS3, NFKBID, UNC45A, MISP, GRB7, TM7SF2, EPHX1, GSTA1, CLNS1A, PSD4, ST14, KCNK6, ACTN1, MPLKIP, AUTS2, HMGCS1, HOXA2, FOLH1, TUBB2A, H2AC18, CDKN2C, NXPE3, RIPK4, SPP1, BEX1, NAA16, MREG, KANK1, NUDT11, STK3, CA2, LAD1, SOSTDC1, SLC2A6, GAGE4, CCNG1, ANKRD2, TXNIP, MAD1L1, STON1, CILP, ERMP1, EGLN1, IQGAP2, CXCR4, SCAMP2, RGL3, TNFAIP2, H4C15, LGALS3, VIT, HTRA1, KLHL35, EYA2, DGCR8, LARGE2, DSC2, BAMBI, PRMT2IP, DOCK8, BOC, PARP9, SLC2A1, TGFBR1, TC2N, TMEM100, RFLNB, DLGAP3, KRT18, SYT7, ATP5PD, IDH2, GDF15, FN1, INTS6L, STK17B, MPI, IL32, GLRX, VAV1, MAP2K6, ESPN, SCD5, IGF2R, ST3GAL5, CLDN3, KLK6, HECTD1, VSTM1, MEIS1, TMCC3, HES1, FLG, GAGE12F, PYCR1, FABP5, CAPSL, SORBS1, IFNAR2, BMF, GRHL1, CXCL16, NOSIP, GAGE12I, PRAME, ITGA3, NRG1, RAB6B, RAB11FIP4, SLC50A1, CTBP2, CHAC1, PODXL, HEXD, DENND3, BTBD6, VTCN1, MSX1, SELENOW, ELF3, ARK2N, THNSL2, TMEM131, LGALS9, CGN, MAMDC2, LDAH, H2BC12, CDC42BPG, ID4, MT-ND4L, OXTR, LOXL2, SPINT2, MVB12B, SLC7A2, ARHGEF16, LIMS1, NMT2, TJP3, CRABP2, POLR2L, NRG2, KCTD1, PINK1, SPRY4, ACAT2, FCHO2, AKT3, RABIF, MYLIP, MYCL, LRP2, ST6GALNAC2, ZDHHC21, SLC12A4, TSPAN18, LPAR3, IFT80, RPS17, S100A14, CD82, PIK3CD, TALDO1, PHYH, LAMA3, GAGE12H, DZIP1L, VIM, GAGE2B, TMSB15A, MYD88, TXNRD3, SDC3, TFCP2, ESRP2, ETFA, PRNP, MPZL2, PIK3R1, CDC42EP3, LOX, CRIP1, TSKU, ERO1A, FAAH2, EDN1, ERCC2, PROCR, B4GALNT1, CDS1, PEX6, TSPAN9, ZNF562, PPP1R1A, ADAMTS14, LEMD1, ETV5, F3, TRO, GUCY1A1, SLCO1A2, MAGED4B, CD70, SMAD7, PLEKHS1, RAB20

Column: oncotarget-08-26200-s006.xlsx-Sheet1-Unnamed_1
Genes (20): ADAMTS5, HEG1, BGN, SPARC, COL4A1, ACTA2, MFAP5, GJA1, COLEC12, TNC, CAVIN1, TAGLN, MMP2, NNMT, IL7R, TGFB1I1, CCN2, LOXL2, PMP22, SPOCK1

Column: oncotarget-08-26200-s006.xlsx-Sheet1-Unnamed_2
Genes (58): ADAM12, EDIL3, CYP1B1, ECM1, CRISPLD2, COL3A1, DPT, CDH11, COPZ2, CXCL12, COL1A1, COL4A1, EVI2A, CILP, CD36, CALD1, COL8A2, EDNRA, COL1A2, COL11A1, ENPP1, CH25H, BCHE, EFEMP1, COL8A1, AOC3, COLEC12, ALDH1A3, AQP1, CNN1, DAB2, DCN, ANGPTL2, ETV1, COL6A3, ADH1B, COL5A2, AEBP1, COL16A1, CCL11, DIO2, ASPN, COL5A1, CTSK, ADIPOQ, COMP, C1QTNF3, ACTA2, CCN2, CLEC2B, CCN1, ANTXR1, BGN, COL6A2, GPR183, CALB2, CPA3, ECM2

Column: oncotarget-08-26200-s006.xlsx-Sheet1-Unnamed_3
Genes (57): PDLIM3, HSD17B6, PLPPR4, ITGA5, LOXL1, LOX, NNMT, IGF1, ISLR, NUAK1, LAMB1, PDGFD, FAP, FN1, PLAU, GEM, MMP2, PDGFRB, MXRA5, FSTL1, MS4A4A, LUM, PDPN, MFAP4, MFAP5, GREM1, GFPT2, LHFPL6, PDGFRL, OGN, FMO1, GUCY1A1, ITGBL1, LRRC15, NT5E, MMP13, LGALS1, OLFML1, GPNMB, FABP4, OLFML2B, PIEZO2, INHBA, IL7R, GRP, OLFML3, NID2, PALLD, FBLN2, FBN1, LRRC17, GLT8D2, MMP11, NBL1, LOXL2, OMD, FGF1

Column: oncotarget-08-26200-s006.xlsx-Sheet1-Unnamed_4
Genes (40): SNAI2, TIMP3, SPARC, TNFAIP6, SERPINE1, RUNX1T1, PLN, RGS4, RGS1, ZFHX4, PRRX1, SRPX, TGFB1I1, THBS2, TMEM45A, THBS1, TNFSF4, THY1, SVEP1, RCN3, PMP22, PTGIS, RGS16, TNC, CCN4, CAVIN1, PMEPA1, VCAM1, SERPINF1, SFRP4, SPON2, SULF1, TGFBI, POSTN, TDO2, TAGLN, SEMA3C, RAB31, PLXDC1, SRPX2

Column: oncotarget-08-26200-s006.xlsx-Sheet1-Unnamed_5
Genes (16): IL7R, LOXL2, TNC, MFAP5, TGFB1I1, CAVIN1, MMP2, COL4A1, BGN, ACTA2, CCN2, TAGLN, NNMT, COLEC12, SPARC, PMP22
